Source: Rummagene, which extracts columns of genes from supplementary tables. Genes are given as human symbols even where the study used another organism, and not in the table's order.

Genes (784): ISG20, PPFIA1, ARHGDIB, PARK7, CCL3, SPTAN1, NDUFB8, IFIT5, ELOF1, LITAF, TAOK1, BZW1, MAP3K8, COX7B, USP47, CXCL3, WAC, PHKG1, CST7, NABP1, ITGAV, NOP53, ITM2C, INTS6, ZBTB1, LGALS1, USP24, RASSF3, LSM7, MTSS1, CFLAR, PSMA7, SAT1, NACA, GPRIN3, CDK13, TLE4, PYHIN1, CLTC, ZMAT2, MSR1, HLA-DPA1, MYO9B, TXNRD1, ZMYM6, AHNAK, QSOX1, IKZF2, CXCL10, MAF1, RGCC, LTB, C12orf57, IGF2R, NINJ1, HLA-DQA2, GOLGB1, NBPF14, KIF13A, ACP5, LCORL, ATXN1, ARL6IP1, VCAN, CAPN2, ERBIN, CBLB, S100A4, APOBEC3A, HLA-C, ATF7IP, LDHA, KLF2, DUSP1, IL1B, ALKBH7, IFITM3, RBX1, FIS1, CNOT6L, IFI30, MARCHF7, EIF3K, CLIP1, ARID5B, AFF4, ASPH, PF4, SF1, TAF10, IFIT2, EPSTI1, SLC25A6, TMEM165, CXCL2, RC3H1, NBPF19, IFI44L, C1orf122, C1orf56, CD109, MXRA7, PASK, PRDM1, STAT4, CSGALNACT2, DDIT4, KANSL1, RAB8B, LCP2, ATP5MC2, CRIP1, ANKRD11, TMEM120B, CRYBG1, CYTH1, TES, PSMB7, ZFP36, PLEKHO1, POLR2J3, PNPLA8, COX6C, IFITM2, LEPROTL1, BID, NDUFB3, SFPQ, ATP5IF1, HERC4, PLEK, IPO7, CHMP2A, MFSD12, GPSM3, PLAAT4, CXCL8, SQSTM1, SKIL, RIN2, MXD1, MAL, DDX6, GZMH, GMFG, STT3B, PSMD8, MED13L, HSPE1, ATP5MG, MX2, MYL12A, SAMD9L, NFE2L2, ITGB2, NOTCH2NLC, FNBP1, PPM1K, ZNF292, SYTL3, CCNL1, EEF1G, RGS1, COPS9, CD9, GIMAP7, SLC39A10, LY6E, C1QBP, CTSC, SLC7A11, CLMN, HSPA5, NFAT5, ZNF207, RBMS1, APOL6, MARCHF6, BRWD1, H4C3, TMSB10, PCM1, DSE, POLR2J, PRDX5, GBP4, H1-4, ABLIM1, HSH2D, ARAP2, JMJD1C, IRAK4, CCL2, PCSK7, HIF1A, RALA, MIF, CD82, CCL4L2, SOCS1, ARLN, GPBP1, TRIM25, WARS1, CIAO2B, AQP3, POMP, PTPRC, LENG9, WSB1, AKT3, BMI1, SRGN, TOMM6, SHOC2, OAZ1, COMMD6, PSMB9, CD3D, HLA-F, HLA-A, MCL1, EPB41L3, GNPTAB, RAC2, UXT, IL4I1, TSPYL2, GK5, CHD2, ANKLE2, PDCD5, IRF7, VMP1, NCF1, SLC36A4, DDX3Y, SP110, USP9Y, FCGR3A, SLC2A3, SYNE2, PDXDC1, CLEC2D, TUG1, HAVCR2, KLRF1, GLS, EEF1B2, NMI, CD99, GPR183, EIF5A, WDR83OS, SF3B5, OAS2, CD74, RNF19A, SSR4, GK, RALGAPA1, ATP1A1, HLA-DRA, LAP3, DRAP1, PDE4DIP, TRIM22, ZNF638, SESN3, HCST, UBL5, NUFIP2, COX8A, HLA-DPB1, ZNF770, STAT3, ACOT13, LCP1, OGA, HAPLN3, ASAH1, HIPK3, LGALS3, NOSIP, UBE2L6, COX14, LMNA, DYNLRB1, STAT1, TGFB1, NPC1, CCL3L1, SERTAD1, SOS2, CEP350, LPXN, YIPF5, MBP, GPR171, CXCR6, SRSF5, USP34, CCDC88C, EZR, EP300, OASL, MSC, NCBP3, IL1R1, TRADD, SEM1, MECP2, MAP4K4, PDE3B, CTSW, LAMTOR4, OAS1, WASF2, DUSP6, TMED5, ASH1L, DDX17, CD79B, RNF149, SLC38A2, EIF3I, PHF20L1, KLRD1, FRY, DOCK4, PSMA5, BAZ2B, SPAG9, PRKCH, CIB1, SEPTIN2, RORA, IFI16, CCNH, KIAA0040, CYLD, BLTP3B, EIF3G, FYN, HNRNPU, KMT2C, SPOCK2, HIGD2A, BPTF, ZC3H12D, CXCR4, OCIAD2, SMIM26, SPEN, IQGAP1, GUK1, HIPK2, HP1BP3, VAMP5, EIF1AX, BIRC3, SOS1, ZNF506, FAU, KLRB1, S100A11, UQCR11, STAT2, CD28, LRRFIP1, SLC44A1, NDUFB7, CREBBP, RNH1, CREM, NDUFB6, EEIG1, USP9X, PTBP3, IL1RN, CORO1A, FAR1, PNRC1, COX7C, PFDN5, SSB, EIF3D, COXFA4, FGFBP2, NT5C3A, TSPO, SP140, CD81, ZFYVE16, NME2, RACK1, CGGBP1, MAPK1, MYL6, POLD4, HNRNPH1, TARS1, S100A9, NCOR2, PLP2, TRIP12, PIM2, RSAD2, PNISR, BASP1, NDUFA6, IL7R, C3AR1, EIF2AK2, AGO2, CANX, GSTO1, EOMES, S100A6, CALHM6, IDS, SKP1, MAF, SRSF2, CSF2RA, APOBEC3G, IFNGR2, PTGER4, ITM2A, MGST1, SF3B1, SUSD3, DNPH1, CD55, NHP2, PPP1R14B, NXPH4, GZMB, ISG15, OST4, NDUFS5, NKTR, EFHD2, UBB, COXFA4L3, GNLY, RHOQ, FNIP1, PSMB4, PPP1R15A, KIAA0232, C1orf21, KAT6A, PLSCR1, S1PR4, IFI44, MCTP2, TWF2, KYNU, RBBP7, ID3, UNC93B1, SETX, CARD16, CTSZ, SPINT2, BIRC6, GPAT3, SLC38A1, PJA2, CPEB4, PICALM, ATP5F1D, ADGRE5, SP3, PRNP, NDUFA2, SELL, PSMB10, GLRX, TMA7, PHIP, FBXL20, NOTCH2, COPE, GLIPR1, BRD1, TOP2B, HERC5, CALR, FCER1G, LRRC75A, RBM5, NBPF9, CCR5, ADD1, NDUFC1, PTGS2, MAP3K2, NRGN, SPTBN1, BAG1, GNAQ, NDUFA13, NDUFA12, EREG, HLA-DRB1, TNFSF10, BST2, TET2, KCTD20, EIF3E, CHD1, UPP1, LST1, CALM1, ARL17B, NFKB1, RBCK1, NDUFB2, GBP2, STK24, GADD45B, HELZ2, TUBA1B, HIVEP2, NUMB, SLC15A4, GPCPD1, LGALS9, FTH1, DAD1, ATP5MF, MYO1F, TXN, ANXA2, MAP3K20, TMEM204, MZT2B, NDUFB4, SELENOH, APRT, NPEPPS, C9orf72, SMCHD1, ELOB, UTY, ZMYM2, KLRG1, KLRC3, TRAT1, ZFY, PET100, UQCRB, NDUFA1, EDEM3, IFIT1, UBE2R2, PAPOLA, COX6B1, MALT1, SNX9, UBXN7, ITPRID2, PHF3, SMDT1, CNST, MT2A, EEIG2, ATP5F1E, GLUD1, CST3, FAM107B, FCN1, RB1CC1, CDC42SE1, C19orf53, KMT2A, OPTN, EVI2B, CD96, ZC3H7A, TYROBP, PILRA, LNPEP, CTSH, GTF3A, TUT7, CYRIB, CREBZF, ABCA1, PSME1, ATP5PD, CCR4, MZT2A, PSME4, DDX39B, SYNE1, SAMSN1, ZEB2, EIF1AY, LHFPL2, OAS3, HSP90B1, CXCL11, NOTCH2NLA, TTC14, TGM2, NPIPB5, BLOC1S1, UBA52, KRTCAP2, PMEPA1, TIMP1, LBR, COX6A1, UQCR10, NUCKS1, TGFBR3, AIF1, SLC6A6, ATP5MK, TMEM245, CHST12, THEMIS2, IFI35, CYBA, SAMD3, WDR26, PBX4, CMTM8, TRMT112, ARL4C, QKI, CUX1, KRT10, RNASET2, DMXL2, UBR5, NICOL1, CD37, PRF1, SMG1, ATP13A3, MED13, LAPTM5, DUSP2, NAPA, CD3G, SERF2, FKBP8, PDCD6IP, ANP32B, FBL, PUM2, CALM3, ANXA5, XAF1, ITPR1, PIK3R1, SDC2, BBLN, DTHD1, RANBP2, NUCB2, ASXL1, EIF2S3, LILRB4, CLDND1, APOL3, RALBP1, LYST, COX5B, BICDL1, BNIP3L, PMAIP1, APOBEC3C, PCNX1, DBI, MKLN1, SEC61B, COX4I1, SETD2, IVNS1ABP, RGS16, AGPAT4, CYP1B1, S100A8, XCL2, UQCRH, CTNNB1, PDE4D, CMPK2, BCLAF1, PIAS1, CHCHD2, GNAS, CMTM7, N4BP2L2, PTGDS, NOL7, GCLM, GPATCH2L, PDIA3, FMNL1, GABARAPL1, NIPBL, HLA-DRB5, SH2D1B, GAPDH, HOOK3, TMSB4X, ENO1, UBXN1, EIF5B, EIF4G2, DDT, RNF213, NOP10, CLIC1, NDUFS6, TPT1, HSPA1A, MYBL1, CCL7, SEC61G, PSMB8, JAK1, DCP2, NAP1L1, CCL5, SOD1, NIBAN1, METTL26, PPP2R5C, NCS1, MICOS10, RESF1, TOMM7, FNDC3A, ZFAND5, CAND1, PRMT2, SLAMF7, PABPC1, GBP1, CD3E, PSAP, CHCHD10, SH3BGRL3, PRELID1, ZNF267, SPON2, THBS1, CCL4, MX1, ATP5PF, ATP2B4, ACAP2, PSME2, ATM, AHR, TNFSF13B, RTCB, PEBP1, CBL, EDF1, IFI6, CCSER2, IFIT3, PLAC8, GNG5, KLRC1, ATF5, TXNIP, ANXA1, DYNLT1, BACH1, TYMP, IDO1, S100A10, CD52, GSTP1, IL10RA
Column: 41467_2023_44252_MOESM4_ESM.xlsx-Fig_3-Unnamed_14
Caption: Source Data

Genes (882): GLIPR1, ZNF331, RRBP1, KIAA0040, CTSL, ATXN2, ITGB1, HOMER2, CCL3L1, SYTL3, ATP2B4, NUB1, NRROS, MYBL1, PSMD8, IFITM3, C1orf56, TSPO, CYP1B1, SDCBP, PHF20L1, PIK3AP1, ELOB, GOLGB1, WASF2, COX5B, PDIA3, EIF4G2, SP110, PPIA, ATP1A1, ITPR1, WARS1, IFI30, CD86, GSTP1, NPC1, CREBZF, HES4, ZFP36, CYTH1, PSME2, ATP13A3, BID, TGFB1, PABPC1, RTP4, EOMES, NUDC, CD3D, CHCHD2, EFHD2, LEPROTL1, CMTM8, APOL2, C19orf53, DTX3L, PPIB, SH3BGRL3, LMAN2, ZBTB38, IRAK4, ABHD2, IDO1, ANKH, NIN, CST7, SLC7A11, KYNU, CD52, CCZ1, IL6ST, NACA, LAMTOR4, EDN1, ARHGAP9, ZC3H13, TAOK1, IDS, EIF4A1, USP7, YIPF5, DENND5A, SAT1, CXCL3, ANP32B, ELL2, UBE2L6, DNAAF1, LGALS9, PRNP, LGALS8, GBP5, IFITM2, EIF1, MYL6, TPM4, SPTBN1, SFXN1, GAPDH, GNA13, SLC2A3, ELF1, ATP6V0E1, HLA-DRA, BASP1, HLA-DRB1, CPD, NDUFB8, FAM174C, STK24, KLRB1, APRT, CAPN2, PSMA7, ESYT2, IRF8, EDF1, TUG1, SPATS2L, CRTAM, ANXA11, ADAR, KANSL1, PAX5, SFPQ, BATF3, MTHFD2, LBR, NIBAN1, UBL5, PRKAR1A, OTUD4, RNF149, AURKAIP1, CRYBG1, PMEPA1, DDIT4, CD3G, FNIP2, S100A11, CCDC88C, SKIL, HIPK3, PPP1R15A, SPINT2, CALM3, IPO5, PDE3B, LNPEP, EEF1B2, DENND4A, UBR4, LRRFIP1, TSPYL2, BIRC6, AKNA, SSR2, DNPH1, TRIP12, KMT2C, PIM2, TLE4, HNRNPU, GMFG, PHYKPL, KLF2, FASLG, IKZF2, MTHFD2L, PTEN, ATF5, PDE4B, NDUFA13, SPOCK2, FAU, ATM, ACOT13, CCL4L2, TXNIP, IRAK3, LST1, GPRIN3, BCLAF1, NFKB1, POLR2J3, ASXL1, CSTB, HAVCR2, GSTO1, MECP2, KLF13, NOL7, TRAPPC1, CAMK2N1, NBDY, CD38, MSRB1, SAT2, DSE, SERINC1, STK4, ACSL1, CD93, CST3, SAMD9, PGAP1, DUSP6, MOB3C, SESTD1, NELFE, PRDX1, P2RX7, ACOD1, RIT1, TIMP1, WIPF1, MAL, ZC3H12D, ANKRD44, CCL5, CXCL10, DDHD1, LRRC8C, LPXN, TARS1, ITK, PDCD6IP, UXT, FNBP1, HAPLN3, ETNK1, CIRSR, DENND3, FLT1, PTPN22, SLA2, ZBTB10, CXCL2, INSIG1, S100PBP, BACC1, HPGD, MAPK6, KLRG1, PMF1, PPP1R15B, NME2, YES1, TRA2B, TAB2, GCLM, TXN, KMT2A, TPT1, ASH1L, RBM5, HNRNPC, CD40, S100A9, TGFBR3, CFB, RALA, MAP3K8, LSP1, PPP2CA, BANF1, SAP18, TOMM6, AKT3, ARRDC4, SNX10, PELI1, UBR5, PLAC8, LYSMD2, CHSY1, C1QBP, CALM1, PTGER4, LAG3, CCL8, TTC3, DTHD1, PTGS2, WDR26, EVL, GFUS, ATF7IP, METTL26, NDUFS5, STT3B, PBX4, STAT4, FBXO6, PPP1R16B, IL27, MYL12B, ANKLE2, NDUFB7, S100A8, ISG15, GZMB, HLA-DPB1, LENG9, RAB8B, GIMAP7, TRIM56, GPR171, FCER1G, SH3GLB1, PLCL1, S100A6, CCDC85B, HECTD1, PDE4D, AHNAK, PRDX6, OST4, RAP1A, COX8A, ICOS, PSMA4, FYN, IRF1, SAMD3, COX7C, PTMS, SNX8, TOP1, SF3B5, EIF3D, PYHIN1, HLA-DQA2, SLC25A6, COX4I1, FRMD4B, ALOX5AP, SELENOH, PPP1R14B, NSA2, PLCG2, HECA, SEC22B, CDK17, GPBP1, ETV6, PEG10, USP18, ABCA1, RASGEF1B, SRM, CD55, FIS1, EPSTI1, RALGAPA1, GNPTAB, GLS, ALKBH7, PPP2R5C, RNF19A, MAP1LC3A, RABGEF1, ZNF638, MYH9, IFI35, ERBIN, NDUFC2, CRIP1, AKAP13, GNAS, OASL, CBX7, DUSP2, ENPP4, HLA-A, PLEK, CNST, SLFN5, PDCD5, ANKRD22, ST8SIA4, IL6, VCAN, ADAM10, RB1CC1, LHFPL2, CXCL9, AGPAT4, APOBEC3G, EIF1B, CHD1, ZNF267, MAP4K4, LDHA, HIF1A, PFDN5, DOT1L, LEF1, MYO9B, GBP1, PBXIP1, JMJD1C, UBE2L3, SOCS3, PPP1CB, NDUFA2, RESF1, PDE4DIP, ATP6V1B2, CCL2, UQCR10, GBP2, COPB1, TMEM120B, PSMB7, HSP90B1, AFF4, HIVEP1, EIF1AY, TXK, ZFAND2A, CD99, HIVEP2, NCS1, CLIC1, TMSB4X, LGALS3BP, JARID2, SOCS1, ZFY, CCL3, S1PR4, DCTPP1, EIF3G, CSGALNACT2, HLA-C, LPIN2, THEMIS, NUCB2, NME1, ARHGEF2, P2RY14, ADK, EIF3K, UFC1, LAX1, KDM6B, SETD2, CD79B, SLC38A2, ITGB8, PRELID1, LPCAT1, CELF2, MCL1, BZW1, GPR183, UBALD2, OSTF1, PASK, LGALS1, PIKFYVE, STAT3, ZNF207, H4C3, BAG1, SSR4, ATP2B1, LTB, NUP58, PSME1, CCR7, NR4A2, CEBPD, MGST1, NDUFA12, APOL6, UQCRB, SERBP1, IFIT3, OAZ1, ARID1B, ATP5F1D, EIF5B, KLRC3, RHOQ, CANX, SPEN, ATP5PD, UBXN1, SPON2, TERF2IP, CAMK4, RSAD2, GLG1, IGSF6, FCN1, MZT2B, SLC7A5, ADGRE5, RBX1, HSPA5, COA6, MRTO4, PSMB8, ZNF770, SPPL2A, EIF1AX, PIK3IP1, ZC3H7A, MEX3C, ANXA5, HERC4, BST2, RNASET2, SYNE1, AOAH, CDC50A, IFITM1, NFAT5, UTY, ITM2C, MCOLN2, MARCHF6, TET2, CREM, PSEN1, UBE2S, HLA-DPA1, CD63, PTGDS, CKS1B, CXCR4, GNLY, ANKHD1, XBP1, TOMM7, GZMA, POMP, BCL2A1, CFLAR, COX6B1, G0S2, VAV3, PMAIP1, IRAK2, JUND, HLA-DRB5, TRMT112, COXFA4L3, CUX1, TARBP1, DDX39B, ARAP2, LILRB2, RABAC1, CXCL8, CHD2, SRGN, PAPOLA, IQGAP1, KLRD1, MSC, ARL4C, CYRIA, PARK7, NEURL3, C12orf57, ITGAL, SOS2, CDK13, HSH2D, MACF1, SLC38A1, ANKRD36, OPTN, HEATR1, USP25, PSAP, NHP2, CXCL11, TIMM13, KLRF1, ARLN, SAMSN1, AQP9, ASPH, EIF3F, IL7R, TAF10, LCP1, TRAT1, WDR83OS, EAF2, SMG1, DDX6, SEPTIN2, NAP1L1, BPTF, ANXA1, ANXA2R, PLAAT4, BACH1, MBNL1, EPB41L3, CELF1, USP9Y, NAMPT, INHBA, ETV7, TMEM140, ANXA2, ITGAV, CD3E, TNFRSF4, NT5C3A, HLA-F, EREG, AIF1, BRI3, CGGBP1, LITAF, TNFSF13B, GPR65, SOS1, VAMP5, FBL, TIGIT, RBBP7, OLR1, AGPAT5, UBC, XRN1, H2AC19, RAC2, TMEM160, CCNH, FAM107B, MYO1F, DNAJB6, CTSH, NEXN, SMAD2, ITGB2, GPR174, ITM2A, RNF125, GSDMD, APOBEC3A, PSME4, SMDT1, DMXL2, SYNE2, PEBP1, CALHM6, IER2, NUMB, CIB1, LGALS3, IFIH1, PIM3, PDXDC1, F2R, ANTXR2, GADD45B, C6orf62, CLTC, NOP53, YWHAQ, ZRSR2, PCNX1, RACK1, CD96, ATXN1, FGFBP2, DYNC1H1, PHB1, SPTAN1, LRRC75A, LMNA, CMTM7, SLAMF7, ICAM1, LAT2, ARHGDIB, ISCU, TMEM165, EXOSC9, TJP2, BICDL1, NKTR, PSMB6, CYBA, ADAM17, ABLIM1, SLC6A6, RIPK2, PTPN12, ARID5B, ISG20, SLA, LSM7, PRDM1, PPP3CA, ARFGEF1, SAMHD1, MYDGF, APOBEC3C, BTG1, HERC5, KAT6A, SMAP2, TNFSF10, FMNL1, RAD21, AP1B1, BIRC2, S100A4, CLDND1, MALT1, INTS6, CSF2RA, NCOR2, CXCR6, PALM2AKAP2, DHX58, ZFYVE16, SOD1, KLRK1, SSB, TRADD, GZMH, PIK3R1, GRN, DUSP5, IKZF3, PLD1, PRDX5, TUBA1B, SERF2, DEK, IFI6, PSMB10, SLC15A4, CCL4, EIF2S2, KLRC1, AMPD3, MPHOSPH8, C12orf75, RABGAP1L, USP12, HSP90AB1, GABARAPL1, NOTCH2NLC, SETX, LYST, DDX17, PGD, GK5, ATP5F1E, FTH1, GUK1, BLOC1S6, CD44, RBCK1, H1-4, TNFRSF25, PRF1, IL1B, NBPF19, IL4I1, TYROBP, SESN3, IL15, PDCD4, WAC, ETS2, PSMB9, CD69, P2RX5, CD74, DYNLT1, CDC26, VPS13C, DEFB1, HELB, PTPN7, MRFAP1, HIPK2, MANBA, STAG2, TMSB10, DDX3Y, MAGED2, CLEC2D, IFIT2, MYL12A, CEP350, COPE, LILRB4, MED13, CCNL1, CD109, LCP2, NSMAF, ZEB2, TOP2B, AGO2, NOTCH2, CTSD, PSMB4, MAN2A1, TTC17, IL15RA, GBP4, UBB, PCSK7, RWDD1, APMAP, USP47, DRAP1, TXNRD1, NPIPB5, SF3B1, CTSC, PTPRC, WTAP, THBS1, EIF2AK3, CMIP, RANBP2, MT2A, NUCKS1, RORA, NOTCH2NLA, GTF3A, TAF4B, KRTCAP2, CBLB, COX6A1, MIF, CCR4, CHCHD10, GNG5, MBP, NFE2L2, EEF1G, EP300, S100A10, CTSW, UBA52, HLA-E, DDT, CYLD, SLC39A8, CHMP2A, DYNLRB1, ANKRD11, CNOT6L, GLRX, BIRC3, SF1, TMEM245, VAPA, PSMA2, SLFN13, ZBP1, KMO, SQSTM1, FOXO3, BBLN, PPM1K, CHST12, COXFA4, VPS37B, IRF4, IGF2R, IGFLR1, CCSER2, AP1G1
Column: 41467_2023_44252_MOESM4_ESM.xlsx-Fig_3-Unnamed_22
Caption: Source Data

Genes (608): FTH1, RANBP2, GNA13, DGKE, FBXO9, ALCAM, HSP90B1, MYCBP2, ACIN1, VPS28, NOP53, ELK3, NGRN, VPS13C, RESF1, PGAP6, OGT, RNF125, NSMCE1, KIAA1586, ETFA, FGD3, NUCKS1, CLMN, EEIG2, CXCL8, EPB41, GPCPD1, PTGES2, PTPN6, NANS, SDC2, LONP2, IL6ST, BROX, PPP1CA, ST13, GZMA, SIRT7, RBM28, EIF4A2, NCOR1, TUT4, AFF3, LARS1, BORCS7, PLAUR, HIF1A, FAS, HSPH1, SLC2A3, CHORDC1, ZNF800, PAK2, GNLY, SMAD4, CD53, N4BP1, PTGS2, UNC119, NSD3, CCL3L1, MIA3, CBX1, USP36, DTHD1, EIF4G2, HLA-DRA, SFT2D1, RBM33, XBP1, CHRAC1, SYNE2, CCL5, CMSS1, TGFBR2, CLINT1, S100A4, PCM1, CD2AP, KPNA4, HLA-C, PLK3, TM9SF3, UBE2N, RNF213, TPM4, EPC2, MYC, TCF12, DENND1B, TULP4, SPTAN1, OSBPL8, CKLF, CCND2, SH3BP5, SUCO, TET2, WDR48, SHLD2, RAB21, SESN3, BPTF, TLN1, GLS, OTULIN, RAB5C, PRDM2, TYW3, KLF2, JCHAIN, PPM1K, CD81, GIMAP7, CD7, PLCG2, NPIPB5, ERAP1, PFN1, RIPOR2, HP1BP3, BCLAF1, BLK, TRIP12, RSAD2, NFKB2, SAMD9, TLR2, MIER1, IVNS1ABP, ATP5MC1, CKAP2, RASA2, SBDS, NR4A2, HLA-A, GIMAP2, CD79A, ACAP1, DUSP5, LMNB1, GFPT1, RNF19A, ITK, SLC71A2, BCL11B, ZFAND5, PHLDA1, UBXN4, ATP6AP2, PDE3B, ZBTB10, FCRL3, RBM48, EIF1AX, EPB41L3, SARAF, G0S2, TNFSF14, PSMD3, BCL2, TAGLN2, JOSD1, ISCU, PBXIP1, SNRNP200, ZHX1, MX1, BCL2L11, INTS10, LGALS1, PLEKHA3, FOS, AFTPH, ZFP36, THBS1, PIK3CA, TPP2, EFCAB14, GOLGB1, STRAP, SYNRG, SPSB3, TMEM258, DNAJB11, LINS1, PPP1R15A, SKIL, HSPE1, TXNDC5, FPR3, COPS8, PDE12, ID3, FAM111B, UFL1, B3GNT2, WARS1, S100A10, SLC38A2, ANXA2, TCP11L2, FYTTD1, ITGB2, SHPRH, VRK2, SMCHD1, EIF3L, KMT2B, SAMD9L, GCC2, MNAT1, DUSP4, PPP1R35, ANXA11, SMC4, YPEL5, CDK2AP2, IFIH1, PTBP3, ANKH, ARHGAP35, HIVEP1, EFHC1, BIRC2, HECA, SP3, SRSF3, FKBP1A, IFITM1, HOOK3, AUP1, TSPYL2, PRKCD, CXCL1, RBM3, DGKA, SMAP2, TBCD, BTG2, BLTP1, CDK11A, RIGI, RDH11, TSC22D3, XAF1, CDC50A, AHNAK, VIM, LBH, IFNGR1, DIP2A, PWP1, JUN, ACTB, LAT, REV3L, DBF4, ATM, CTSC, FBXO34, ZNF33A, CHD3, SOCS3, CALCOCO2, IFI30, RIF1, MARCKSL1, STARD7, DPP7, CDK14, IL1A, ARAP2, NACA, ABLIM1, RASA3, CDIPT, IER3, SUCLA2, LCP1, MYOF, DMAC1, BICDL1, TSC22D1, SMARCC2, ISG20, MCEMP1, MTSS1, ARHGDIB, PGAM1, ARHGAP25, CTSS, LYZ, VCAN, PLP2, ZFC3H1, LYSMD3, GAPDH, UCP2, STX16, RFFL, THAP5, CCL4, ALOX5AP, RASGEF1B, NBL1, TNFRSF25, PTPN1, AQP3, GPBP1, TMPO, CSGALNACT2, ARHGAP26, IDO1, IFI16, TPR, UBE3A, FAM120AOS, ATE1, TSR3, CYFIP2, CRTAP, ATP5ME, S100A11, RAMP1, OAS2, UROD, JMY, MAPKAP1, APOBEC3C, CSKMT, ANKRD11, CXCL2, CRIP2, TOMM40, CORO1A, NUFIP2, PLXDC2, DNAJB9, TUG1, EMB, NFKB1, TRAPPC10, SDF4, DUSP22, CHD4, NFKBIA, MT2A, ITSN2, PPBP, HIVEP2, STARD10, ZFYVE16, NMT1, DUSP16, CYSTM1, RBM26, APOBEC3A, CD109, GIGYF2, IFITM3, SH3BGRL3, ZNF331, ATR, SPTBN1, CCDC186, CD74, PREX1, SUPT5H, GTF2I, KLF13, RDX, HMOX1, CRIP1, ACSL1, CTSW, CXCL3, TIMP1, LGALS3, CLTC, GADD45B, LRRFIP1, TLK1, ISG15, DDX46, THAP11, RAB30, FUCA1, KIF2A, EVI2B, IFIT3, POLR2H, SAT1, KDELR2, PANK3, USF3, AHR, CD99, PKM, HSPA1B, DUSP1, CDKN1A, PACS1, USP38, OAS3, RIN2, CLIC4, FNIP2, SAMD3, PDE4D, STAG2, RANBP9, SRGN, HCST, FAM219B, LDHA, ACSM3, C1orf56, LYN, CTDSPL2, INPP5A, TXNIP, MORC3, PXK, BACH1, FOSB, JPT1, KDM6A, HNRNPH3, CCR7, BTBD7, DNAJB1, CLASP1, NDUFB8, TMEM71, BSG, PI4K2A, ARGLU1, APRT, KHDC4, IFNAR2, ITGB8, IL1B, GPR171, HAVCR2, YBX3, CCSER2, ANXA1, TRANK1, TOMM22, LY75, EIF2AK2, LPAR6, CCL3, UPF2, LYSMD2, CD55, CLEC5A, GYG1, ETS1, ZNF24, FURIN, ARHGAP9, TOP1, STAT1, CNOT9, TLE4, TOMM7, SLC25A3, EIF2S3, ELL2, BBLN, SLA2, RACK1, NFE2L2, PID1, OPA1, NUP50, C1orf21, IDS, SC5D, BTN3A1, HSP90AA1, KAT6A, GZMK, RAB2A, BAZ1B, LMNA, HMGN2, APC, WDR26, JADE2, KLRC4, KTN1, LSP1, CXCL10, ZNF292, WAPL, JUND, CNIH1, PSMD14, GPR183, PHF3, PDCD4, IFT57, CTSH, GNAS, H1-4, ZBTB11, TXN, CD82, DDIT4, XRN1, ITPR2, USP12, SOD2, ARFGEF1, ILF2, USP34, GTF2H5, MSL2, SHOC2, EVL, HCFC1R1, RGCC, MAPK1, MYADM, TMUB1, EIF5, STK26, IFI44, SAMHD1, KLF3, PCMTD2, DFFA, LYST, GABPA, FAM43A, MSN, SETD2, IER5, CAND1, CLK1, IFI44L, ANKRD28, HLA-DQA2, ITGA4, PIK3R1, CAPRIN1, SPCS1, IL6, RRM2B, TUBA1A, UTRN, UFC1, GDI2, TMEM259, HSPA1A, SYTL2, ERBIN, SLFN5, PKN1, ACAP2, CCDC47, DIAPH1, RIPK2, CETN2, HLA-DRB5, MAZ, NIN, FYB1, GNG2, PGK1, CCNL1, CDR2, REL, COTL1, PRDX1, SMARCD1, LCP2, TRIM27, GABARAP, RBM27, NFAT5, RELB, LNPEP, RBM42, SAP18, PRKDC, PCSK1N, SLC25A37, ERH, EEA1, HLA-DRB1, CFAP20, PHF6, DHX9, CHD6, CFAP97, IDI1, CCL4L2, CUL5, EIF1AY, HSPD1, SIRAL2, ZBTB1, STK38
Column: 41467_2023_44252_MOESM4_ESM.xlsx-Fig_4-Unnamed_16; 41467_2023_44252_MOESM4_ESM.xlsx-Fig_5-Unnamed_34
Caption: Source Data

Genes (1350): NHP2, PFDN5, CXCL11, JARID2, MARF1, NCKAP1L, ASH1L, KLF10, WDR74, NOSIP, SERF2, CCNDBP1, SMAP2, RBM47, FXYD5, LDHA, CYBB, SLC16A6, CEP170, LSP1, KMT2A, NDUFB2, HES4, RIF1, AP3B1, PPA1, CNP, PHC3, SLC43A3, FOSB, RABAC1, HELZ, DNAJB1, HMGB1, STK4, OGT, CD109, SNU13, LBR, CFLAR, NFKBIZ, CDC26, GLIPR1, TNIP1, GNLY, ARL6IP4, NDUFA6, PHLDA1, GAPDH, IFI44, OSTF1, EVL, DGUOK, ASCC3, PSMA5, MORC3, GPR183, OSBPL8, SIVA1, DHRS7, MTF1, IRF7, PSMD13, LYST, UBE3A, ADD1, TJP2, HSPD1, NOP10, ICAM3, CCL3L1, PET100, SEPTIN7, RIOK3, HNRNPU, C12orf57, ACIN1, HIRA, H2AZ2, SDHB, BTN2A1, FOS, YWHAQ, DYNLRB1, FAM193A, IL36G, TMA7, MYC, TXNIP, ORMDL1, PPIA, SS18L2, TXNRD1, IVNS1ABP, DGKA, PDE7A, PTPN2, PRR5L, PAK2, EDF1, BCL6, ZNF267, PRDX6, UBR5, PPM1G, MSL2, ATP5F1E, XCL1, ITM2B, ISCU, RNF144B, CREBRF, POLR2E, TRAPPC1, EIF4A2, RAPGEF2, FNDC3B, PRKAR1A, FOXO3, MFF, UQCRH, BLOC1S1, TOMM7, MYL6, BUD23, LY6E, MYOF, AHR, UBALD2, AURKAIP1, SAP18, LAMTOR4, NUFIP2, NPIPB5, PRKACB, PTGS2, SLC38A2, LACC1, LYZ, IFI35, ETS2, PIK3R1, ENO1, SYNE2, SLC25A3, IFIT1, PANK3, LRRFIP1, REL, HLA-DMB, PRELID1, RELB, SEPTIN6, WHRN, RGS2, PSMD9, SOCS3, SF3B1, PSMD1, HIPK2, UBL5, TRAF1, CD7, COX6A1, ITGB3BP, RNASEH2C, TOP1, DCTN3, PHB2, CD52, ERBIN, NR4A1, ESD, NT5C3A, BSG, TBCA, SPTAN1, HLA-DQA2, GPATCH2L, NFKB1, USP12, ZNF276, PF4, PSIP1, HIVEP2, COTL1, ITGA1, EHD1, ARID5A, MAGOH, BST2, NCS1, CYP1B1, ZEB2, ZC3HAV1, ARHGEF1, DDX17, SAV1, CXCR4, HIF1A, PPBP, PCSK1N, LCP1, C1QBP, PAXX, MAFB, KTN1, CD99, USP15, HLA-F, NDUFA12, GCLM, IQGAP1, UBE2A, RHOQ, HNRNPH1, CHCHD2, ATP5F1D, NIBAN1, TET2, WARS1, IL32, SERINC1, IL7R, BATF, PFN1, BCL2A1, TMEM258, CD96, IRF1, STAU1, SLAMF7, DDT, YTHDF3, EPM2AIP1, RNASEK, HLA-DPA1, HSPA5, HAX1, AMPD3, ATOSA, SLC2A6, VIM, HCLS1, RNF168, AREG, TOMM22, GBP7, CCT2, IDS, SHOC2, PPP1R15B, NSMAF, ROMO1, C19orf53, WAS, DRAM1, PABPC1, NASP, CXCL2, JUN, PLEKHB2, OLR1, EIF3K, ADNP, PHACTR1, SH3BP2, MZT2B, DAD1, FLT1, ETS1, PTPRJ, SLC38A1, ATP5F1C, WDR83OS, IRAK2, YWHAH, MDH1, ANXA5, UBTD2, PLCB1, UBE2V1, LIMD2, HAPLN3, FRYL, NUB1, YARS1, IFNG, CCNH, EIF5, BLTP1, TECR, SLC5A3, UBE2S, TOB2, THAP5, PGD, CALM2, TMEM50A, BACH1, TALDO1, SHFL, FEZ1, MZT2A, ANAPC16, MDH2, ATP5PF, SOCS1, GIMAP8, SAT1, PYURF, NFAT5, TNFAIP8, TUBA1B, IDO1, KMO, SLC41A2, PDE3B, BACC1, GNA13, TMEM126B, TUBB4B, CACYBP, TAP1, SYNE1, ELOB, MIF, MAP3K5, UQCR10, RIPK2, PRNP, P2RX5, FTH1, ARL5B, CYLD, PPP4R3A, ARRB2, BIRC3, PIK3R5, MPHOSPH8, NDUFB1, SUPT6H, FIS1, KIF2A, SRGN, CUL4A, PSTPIP2, CD2, S100A9, PSMB10, APEX1, PNPLA2, HSP90AB1, PTBP3, TMEM123, HLA-DQA1, NDUFB10, NOP58, PIM3, RAC1, CMTM8, IKZF1, DR1, HBS1L, CCL8, ZNF721, NRGN, TNFRSF18, KPNA4, TNFAIP6, CRTAM, RANBP1, CRLF2, NDFIP1, CRK, C6orf62, ITGB8, HLA-DMA, S1PR5, FAM177A1, USP25, CDK2AP2, HLA-C, DDX3X, GNPTAB, HP1BP3, TOR1AIP2, USP9X, COX6C, GBP4, PLCG2, GLYR1, CORO1A, MAML2, SLC3A2, HNRNPC, CSNK1G3, TAGAP, ISG20, GRN, ATP5MC3, PAIP2, PCM1, RCSD1, COX7A2, SYF2, NDUFB11, TMEM59, TXNL4A, EEF1A1, B3GNT2, HMGA1, NDUFA1, LRRC8C, FBXO34, NMI, FMNL3, HELB, CMC2, OAS2, BCL3, CDC42EP3, NOTCH2NLC, GK, EVI2A, ZNF148, HINT1, STXBP3, CRIP1, LMNA, IL27, SINHCAF, ATP5F1B, NUDC, EPB41L3, SELENOT, RACK1, TNFSF10, COX4I1, TCF7, TFRC, SCAF11, RWDD1, KLRD1, IDI1, FABP5, MCUB, COPS9, BANF1, CCL20, PSMC4, SCO2, HLA-E, PLAAT4, EFR3A, PDS5B, TIMP1, CLIC4, PURA, MMADHC, SUPT16H, MSC, PRDX5, GIMAP7, TNPO1, SEC22B, IFITM3, ANAPC11, CCR7, KCNJ2, STX16, NFE2L2, ASAP1, PARK7, MGAT5, UBXN1, H3-3A, CDK6, LSM3, IFIH1, KDM6B, BBLN, DMXL2, STK17B, CST7, OAZ1, TUG1, BMI1, MEF2D, EP300, TCOF1, KLRB1, NUP58, NUMB, XRN1, CD79A, COPE, IK, KCTD12, RNF167, ZC3H12C, CD247, EREG, PTEN, MGLL, TP53BP2, P2RX4, PDE4B, ZFP36, GBP1, SH3BP5, CANX, SRRM1, MIA3, SLTM, MYL12A, TMEM243, HLA-B, PEBP1, SLC11A2, OXSR1, TDRD7, PSMC5, LAP3, DAPK1, USP33, CES1, CMSS1, ADORA2A, ZFP36L2, LARS1, H1-10, CST3, COX6B1, SLC7A11, GZMB, DYNC1H1, TRMT112, PCF11, IRF4, ACTB, POLR2J, ANKLE2, DLD, FKBP8, CIRSR, RAB29, TMEM170A, PMEPA1, C1orf56, APOL2, SAMD9L, COX5B, JUND, H1-3, ENY2, EIF5B, ADSS2, RBM27, APH1A, TASOR2, ATP13A3, PSMB9, TNRC6B, YEATS2, TMED5, COX8A, MT2A, TPT1, CTNNB1, ATP5MF, ADGRG3, AHNAK, HLA-DQB1, TOMM6, PRKD3, PSMA2, ACTN4, DOCK4, SPART, BHLHE40, CLTB, TWF2, TPI1, SSR4, ZNF770, SLC39A8, RIT1, ATP5MG, GADD45A, GADD45B, MIA2, CACNA1A, SARAF, CD69, PA2G4, SH3BGRL3, EIF4G2, PEA15, BTN3A3, SETD2, BAG5, SOD1, PSME2, MAFG, KLHL36, SGK1, DDIT4, FYB1, SEMA3C, GNG5, EIF1AY, PBXIP1, TLR2, IL6, GIMAP4, NDUFB8, SLC25A6, BRD7, VAV3, EIF3L, TOR1AIP1, PPP1CC, ARL2BP, HIPK3, CAMK4, CCT8, PQBP1, SKP1, TERF2, PPP1R16B, NDUFA9, SMDT1, ARL8B, COX5A, POLR1D, IFI30, DDX24, ANXA11, CARD8, TMPO, SESN3, NRIP1, CXCL8, MAPRE2, UBR4, ANKRD49, UBR2, LYN, BIRC6, ID2, GLS, DCPS, SSH1, UBC, NR3C1, CXCL1, ARL4C, C5AR1, UBA52, ATXN1, HERC5, RSL1D1, SET, CDC37, SPEN, MAP3K4, STOM, POLR1H, SELENOH, IL2RG, CCT4, SELENOF, TRIM33, ACOD1, CXCL10, ATP5F1A, TARS1, SMARCA5, PLA2G4A, JTB, ATXN2, HSPA8, PSMB4, ATP5PD, PPDPF, SEC11A, RIGI, RALGAPA1, BTF3, WDR1, OAS1, DENND5A, NME2, PSENEN, POLR2F, C9orf78, TGFB1, GNL3, NICOL1, ARAP2, HIVEP1, RNH1, TAF1D, SSB, SELL, PDCD4, SRSF2, AP2S1, PDSS1, GLCCI1, LAPTM4A, MXD1, TCF7L2, PHACTR2, ANP32B, HIGD2A, XBP1, TLE5, CCL3, TAMALIN, XPO1, TUFM, CDC42SE1, SGPP2, CYTIP, PALM2AKAP2, HERC4, CXCL5, ARL6IP5, SOS1, UBE2L6, UNC50, DNTTIP2, TNFRSF1B, MALT1, ELOVL7, GSTP1, PLD1, MTSS1, RNF4, PRDX1, RARA, CD3E, CCZ1, TUT4, TRAF3, ACP1, ADRM1, CD81, CALM3, CSF2, CYC1, NSA2, NDUFB4, NFATC2, RAP2C, LILRA5, GUK1, ZNF611, SMAD3, NT5C, RNF181, CTSC, PIK3AP1, CXorf38, JPT1, JAZF1, MAP3K20, LDHB, RAB11A, RUNX3, NBN, ILF2, ZNF292, ACSL4, EZR, ST8SIA4, UFC1, EPC2, STAG2, ARHGDIB, BAX, CFL1, PID1, BICDL1, ANKHD1, COX14, KRTCAP2, LAT, SERTAD1, SLC75A1, ABCA1, AP1S2, RAC2, LMAN2, OCIAD1, CD14, EIF4E3, PITPNC1, TBC1D9, HCST, C1GALT1, AP2M1, RASGEF1B, PRMT1, HLA-DPB1, COX7C, EXOC5, CLEC5A, CNBP, HLA-DRA, TNFAIP2, HLA-DRB1, GYPC, PRR13, CRIP2, RBM42, RGS10, LHFPL2, HSPE1, GLRX, ATF5, BAK1, APRT, HSPA1A, SESTD1, PLP2, ATP5ME, CMIP, EMB, F3, GBP5, MDN1, ARFGAP3, SIRAL2, MYADM, NR4A2, MAN1A1, XCL2, CNIH1, H2AC20, ATP2C1, SPSB3, CD55, BCLAF1, TCF4, GMFG, HECA, CCT7, STRN, RRM2B, POLR2L, ATP6V1G1, NCOR2, CAPN2, GIMAP5, TYROBP, YRDC, CCDC12, MOB1B, MAP2K2, SNX9, SRGAP1, CAPZB, NEDD8, CSGALNACT2, TSC22D3, TRAPPC5, H1-4, SMIM26, WIPF1, PLEKHM3, POLR2K, AZIN1, TRIM25, SUPT4H1, COX7B, NACA, MICOS10, TMSB4X, ITGA4, ANKRD17, ISG15, NDUFA2, AKR1C3, HMGN2, SUB1, LGALS9, CREM, WDR26, IFI16, CDC42SE2, BTG2, UBXN2A, NOP53, PTPN22, YPEL3, SELENOK, GNG10, TOR3A, ATF7IP, YTHDC1, CHCHD10, RAD9A, GPR171, ZNF675, LEPROTL1, EIF4A1, EIF3E, PPP1R15A, KYNU, NDUFA5, PLEKHO1, PPP1R14B, UBE2J1, RNF19A, NUCB1, PKIG, AQP9, GNAS, PSMB3, PDE4D, IGBP1, MAP4, TAGLN2, SYTL2, MED13, ENPP4, C3AR1, ELK3, CXCR6, EIF3I, BCAT1, DNAJA1, SLFN5, PHF1, ZHX2, DDX39A, ACTG1, GZMK, CELF1, PPP2R5C, NDUFS6, GID8, CYTH1, CALM1, JMJD6, CCL4, EIF3G, SLC6A6, POLD4, GATAD2A, RRBP1, LBH, RBCK1, CWC15, DBI, PCBP2, CMPK2, ADAM17, MARCKS, MSL3, LGALS3, UQCRQ, SLC25A5, FBL, CD53, PNRC1, ELL2, GTF3A, FEM1A, FAU, HLA-DRB5, NDUFA11, LUZP1, PPP2R5A, BASP1, EIF3H, NMT1, PSEN1, RESF1, RBX1, IFITM2, UBE2E3, PTMA, SVIL, NDUFA13, THBS1, ARLN, PACS1, CD86, RASA3, DTHD1, ATP2B1, SSBP1, TSPAN13, LST1, CD74, EIF1B, IL2RA, YBX1, NR1H2, TMSB10, CMPK1, KLF2, SUMO3, SETX, YBX3, CEBPB, ST13, CIB1, GTF2I, ADAM28, NDUFA3, LAPTM5, RNASEH2B, RIPOR2, IER3, MMP7, CNN2, CD48, PDE4DIP, RAMP1, DNAJB11, CCL5, MDM2, C1orf122, HSPH1, CCL2, MYL12B, SPTBN1, NOP14, IRF2BP2, SAMD9, COL6A2, IRAK3, HSPA13, CCT3, DRAP1, TMX1, CAMKK2, SOD2, ID3, ZNF451, STK26, BPTF, BCL9L, ANKRD11, TAB2, CCT6A, ALCAM, PIM2, N4BP1, ANK3, IFI6, QKI, TMOD3, CEP350, BIRC2, ZBTB1, MYO9B, USP34, CEBPD, EIF3J, SF3B4, PRKDC, SNX3, CD37, NDUFAF3, ZFYVE16, FKBP1A, PRF1, NDUFAB1, RALA, TOMM5, SAMTOR, ARID2, LTB, SRSF7, GLTP, PPP1CB, HMGN1, PTPRC, TUBA1A, IQGAP2, CALHM6, RHOH, MYDGF, CD93, SPAG9, LAMTOR5, OAZ2, SF3B6, HLA-A, CRNKL1, IKZF2, DTX3L, SPOCK2, C14orf119, CXCL3, PURB, DDX39B, ME2, MAP3K8, NBPF19, SKIL, BAZ1B, SLC7A7, EIF2S3, UHRF2, CSNK1A1, MXRA7, PSME1, CCSER2, ZKSCAN1, ATP6V0E1, SRSF9, ATP5PO, NOTCH2NLA, CKS1B, RBM48, AHCTF1, MBP, ARRDC4, TIAL1, CMTR2, INSIG1, NAMPT, CHMP4A, NIPBL, ATP5MJ, IFNGR1, WDR43, RAB27A, TAF10, NCBP2, H4C3, ENG, CLEC2D, NPM1, HNRNPF, RB1CC1, ZFAND2A, NDUFS7, TOP2B, CERT1, ZFP36L1, RAN, ZBTB21, IFNGR2, FNIP2, TRABD, PNPLA8, NDUFB3, ACOT13, KLF13, PDCD5, EEF1B2, APOBEC3A, COXFA4, DOT1L, EIF3M, SYMPK, UQCRB, ZNF737, SEC24D, JAK1, H2AJ, ATP5MK, DNAJC3, NDUFA7, UBE2D2, HUWE1, FNDC3A, AP1G1, RTCB, RAB8B, DYNLT1, RAB5C, LSM7, MLF2, ETV3, OSGIN2, S100A11, TRANK1, TRIR, LNPEP, CUTA, IL1R1, EIF3D, NFKBIA, CD3D, PPP2CA, BCAS2, ZDHHC5, IL1B, MMP14, THOC7, SDHD, GSAP, COXFA4L3, STAT1, H2AZ1, RTRAF, BCL2L11, ANXA1, RBIS, IFITM1, B2M, EMP3, UBB, GPR155, HNRNPA1, AFTPH, ENSA, ADA, ARRDC2, TAOK1, HEXIM1, ATG3, DYNLL1, IL10, PSMB8, NRBP1, SLC9A8, KRT10, PDS5A, TRIP12, PSMC3, NBPF9, UQCR11, VPS13C, PELI1, SRC, EPB41, GTF2F1, LGALS1, SPCS1, SMG1, MAF1, CLEC2B, MICOS13, NDUFS5, NDUFC1, CISH, ASPH, EVI2B, IGF2R, APOBEC3G, JAK2, NKG7, UBN2, CNPY2, ZNF217, LILRB2, FRMD4B, MET, TIMM8B, COX16, VAMP8, PPIG, SLC2A3, EAF2, VPS28, SIN3A, UCP2, CDK13, RANBP2, FURIN, NAPA, PCBP1, LRRC75A, COMMD6, PTGER2, NDUFC2, DPP7, OGFRL1, TNF, OST4, FAM91A1, ALKBH7, FBXW7, RHOU, TSPO, DDOST, PIK3C3, MAP3K2, NOTCH2, EIF3F, SAMD3, EEF1G, TNFAIP3, CLTC, RNF7, PSMB1, IL1A, USP28, KANK1, CCL4L2, VCPIP1, NUP153, ACSL1, CKAP4, DUSP2, PFKFB3, UFM1, SUMO2, L3MBTL3, ABHD17A, DNAJB6, CLIC1, ATP5MC2, ADGRE5, ZNF207, RBM8A, BCL11B, TRIM22, ACTR3, RHBDF2, TRAF4, TNFRSF25, NDUFV2, BLTP3B, LAMTOR1, CIAO2B, UXT, MACF1, PNN, SYNGR2, PTPN12, SHISA5, TMEM140, TUBA4A, TYMP, EEF1D, ZBTB10, LYSMD2, SELENOW, IFI44L, SMCHD1, IER2, PSMB6, TLE4, ARHGAP31, SFPQ, DUSP6, MAPK6, CEP78, BLM
Column: 41467_2023_44252_MOESM4_ESM.xlsx-Fig_4-Unnamed_25; 41467_2023_44252_MOESM4_ESM.xlsx-Fig_5-Unnamed_43
Caption: Source Data

Paper: PMC10761850 (part 1 of 3)
